Paper: PMC6277115
Source: Rummagene, which extracts columns of genes from supplementary tables. Genes are given as human symbols even where the study used another organism, and not in the table's order.

Column: pgen.1007787.s009.xlsx-S4_Table-Supplemental_Table_4_Antibody_information
Caption: **S4 Table**  Antibody information.(XLSX)  Click here for additional data file
Genes (7): GJB2 CLDN1 PGR CDH1 TJP1 MUC1 FOXO1
